Paper: PMC6754872
Gene lists read by software from the paper's tables and supplementary files (Rummagene). Names were converted to human gene symbols, whatever the organism studied; row order is not kept.

Column: DM2019-1089107.nxml--Biomarkers
Caption: the univariate analysis. Age, SOFA score, and EGF revealed statistical significance in multivariate analysis (**Table 5**)  Univariate and multivariate analysis for the prediction of prognosis among sepsis patientsOdds ratioAgeASTALTCRPPCTCreatinineTotal bilirubinAPACHE II scoreSOFA scoreIL-10IL-17AIL-18CXCL10EGFNGFSCFVEGF-D
Genes (16): IL10 IL13 IL15 IL17A IL18 IL1B IL2 IL22 IL27 IL31 IL4 IL5 IL6 IL7 IL9 LIF

Column: DM2019-1089107.nxml--Unnamed_0
Genes (10): CRP CXCL10 EGF GPT IL10 IL17A IL18 KITLG NGF VEGFD
